Paper: PMC6943481
Gene lists read by software from the paper's tables and supplementary files (Rummagene). Names were converted to human gene symbols, whatever the organism studied; row order is not kept.

Column: molecules-24-04443.nxml--WT_Codon
Caption: Inactive TP53 mutations were found in 43% of patients (30/69) (**Table 2**)  List of TP53 mutations, and the associated c-Met amplifications and EGFR mutations in the NSCLC specimens. Abbreviations, NA: Not available; WT: wild typeTGCGGGCGCAGGCCTGTCGAACGAAGAGACGAGGCCCGTGGAGGCCGGGGTAAGGTGCCCCATCAG
Genes (12): AGA, CAT, CGA, FLVCR2, GAA, GGCT, GGT1, GLS, GUCY2C, MPG, TGM2, UGT8
